Paper: PMC5063463
Gene lists read by software from the paper's tables and supplementary files (Rummagene). Names were converted to human gene symbols, whatever the organism studied; row order is not kept.

Column: pone.0163860.s004.xlsx-S3B_Table-Unnamed_1
Caption: **S3**  Table A. HIVAN1 congenic mouse transcriptome cross- annotated for murine podocyte expression. Table B. GSEA analysis of podocyte enriched genes. Top 10th percentile RPKM that are differentially expressed in HIVAN1 congenic mice vs. FVBN/J mice at FDR q-value <0.25 are shown.(XLSX)  Click here for additional data file
Genes (70): RHPN1, SLC38A10, ARHGDIA, ECH1, PEDS1, MBD2, CRIM1, GPX4, SLC25A5, COL4A4, MMP23B, HMGN1, CTNNA1, RPLP2, ANXA4, CAPN2, MVP, NDUFA12, DCTN2, SRPRA, WIF1, MRPL52, OS9, PDIA3, CHMP2A, DDB1, THSD7A, COL4A3, SPCS1, PARVA, EEF1G, RPL5, DUSP14, RPL4, SYF2, OPTN, ATP6V1E1, MTCH1, EHD4, ACP3, UBE2D3, ARAF, LDB1, VEGFA, PLOD2, ARHGEF18, NDUFA1, TNS2, RBM3, EPHA2, ITGA3, GPI, NSF, SH2D4A, NDUFC1, ACTN4, AKT2, EIF3K, CLTB, PARK7, NXPH3, CALR, EIF3M, RPL23, SBDS, MIDN, SHISA3, BRI3, RPL3, KREMEN1

Column: pone.0163860.s003.xlsx-S2B_Table-Unnamed_1
Caption: **S2**  Table A. Transcriptome in HIVAN1 congenic mice (CAST) vs. FVB mice. Table B. GSEA analysis of genes encoded outside the HIVAN1 locus and differentially expressed (at FDR<0.1) in HIVAN1 congenic mice vs. FVB/NJ mice. Table C. Transcripts in the Matrisome (M5889) and H3K27ME3 (M2019) gene sets.(XLSX)  Click here for additional data file
Genes (192): APOLD1, EFNA1, SMYD3, CDK12, BECN1, EFNB3, EIF3M, ZNF142, LIMA1, CATSPER4, PPIL2, BIVM, BBS4, COG7, VAC14, EPOP, NUMA1, CSF1R, RAB37, DENND4A, H4C16, ADSL, TSSK2, EXOSC1, DISP3, LGALS7, NSUN4, MYBPH, WDR36, HSDL1, EFHC2, DUS4L, NOL10, RNF170, PAICS, KRI1, KLHL9, AQP5, LAS1L, COL2A1, TTC1, TRMT2B, SLC32A1, SNX3, CCDC166, CLP1, RBMXL2, MID2, WDSUB1, ROBO3, POLR3GL, NDUFC1, VEZT, RIOK2, POLR2A, MACO1, LIN28A, SP8, RINT1, PPP1R7, PLB1, KARS1, SYNDIG1L, DPH5, TBC1D15, CSPP1, ATP6V1E1, SRRM3, SENP1, RNPEP, CYTH1, VPS16, ZAR1, INPP5K, GPI, YAP1, IL15RA, EXOC2, DCTN6, DTNBP1, VSX1, EZH1, RNF14, CNOT10, DOCK6, TCF15, SF3A3, LYST, MYO18B, GNG2, FLYWCH1, ATP6V0A2, WNT8A, GFI1, COL7A1, BCR, PRCP, TRAPPC3, POLR3K, HRK, AIMP2, ADGRF1, SNW1, HTATSF1, FIG4, SPHK2, FASLG, CILP, FAM20B, DMRTA2, SIRT5, HLCS, PLPP6, MYRIP, EIF3G, PARP16, PPP6R2, TRMT6, PIF1, BRMS1, DUSP16, MTG1, ZFYVE28, RPLP2, ONECUT2, ZMAT2, APTX, HCFC2, ANXA7, SMU1, ADAMTS17, CDC42BPB, AATF, RNF130, STXBP3, CNKSR1, DPH6, NEUROD2, NUCLEOLIN, CEBPE, PTPN3, MAN2B2, GUCA1B, RNF217, TIPRL, STAC3, DNAJC8, TTL, GIT1, CARTPT, HMG20A, TUBGCP3, VPS33A, HOXD1, COG3, OTUD7B, RABL3, RBM28, IMP3, ARPC1A, TBCE, NODAL, ATG7, KHDC3L, WIF1, MYL7, ANXA4, EIF3K, ZC3H13, SRMS, KLF14, ATF6, CUL4B, AIMP1, COL8A2, ACSL6, ELP3, MAFA, LSG1, PLA2G1B, RBM3, FAM107B, CDK9, CRYBB1, AAK1, LONP2, NUAK1, SCUBE3, LTO1, GNPDA2, MTHFD2L, SHARPIN
